Paper: PMC3023782
Source: Rummagene, which extracts columns of genes from supplementary tables. Genes are given as human symbols even where the study used another organism, and not in the table's order.

Column: 1471-2172-12-2-S1.XLSX-Sheet1-
Caption: CD40 on the surface of the DC compared to cytokine cocktail alone (p < 0.0**1**)  Additional file 1Table with MFI data. Median fluorescence intensities (MFI) of markers shown in Figure 1  Click here for file
Genes (7): C11orf65, CCR7, CD38, CD40, CD80, CD83, CD86
